Paper: PMC12187491
Source: Rummagene, which extracts columns of genes from supplementary tables. Genes are given as human symbols even where the study used another organism, and not in the table's order.

Column: alm-45-4-450-supple.pdf-4-AKT1
Genes (6): SMAD4, ESR1, PIK3CA, BRCA1, IDH1, MTOR

Column: alm-45-4-450-supple.pdf-4-ALK
Genes (6): SMARCA4, BRCA2, MYC, POLE, IDH2, FBXW7

Column: alm-45-4-450-supple.pdf-4-APC
Genes (6): CDH1, MYCN, PTEN, KIT, STK11, FGFR2

Column: alm-45-4-450-supple.pdf-4-Ar
Genes (6): FGFR3, KRAS, NF1, CDKN2A, TP53, PTPN11

Column: alm-45-4-450-supple.pdf-4-ARDIA1
Genes (5): CTNNB1, NOTCH1, GNAS, RB1, MDM2

Column: alm-45-4-450-supple.pdf-4-ATM
Genes (5): EGFR, RET, HRAS, MET, NRAS

Column: alm-45-4-450-supple.pdf-4-BRAF
Genes (5): ERBB2, MLH1, ROS1, PDGFRA, HSPH1
